Source: Rummagene, which extracts columns of genes from supplementary tables. Genes are given as human symbols even where the study used another organism, and not in the table's order.

Genes (288): ADNP2, PRRC2C, ACBD3, PHF1, RYBP, PPP4R2, PTGS2, KLK1, GAN, H2BC9, WNT4, KRT17, MSANTD3, PER1, TSC22D2, MT-ND3, MAPRE3, KLF5, SLC2A1, TMEM74B, DCUN1D3, FOXA3, GRPEL2, IDS, NHLRC2, KCNK5, H1-0, SMOX, SEC24A, VEGFB, MZT2B, ETS2, CTH, CPEB2, AZGP1, FOXO3, FOSL1, NUDT4, RAI14, ALOX15B, NFKBIZ, TNS4, HERPUD1, IL32, SPOCD1, SERPINE1, SMG7, HBEGF, CKB, ATXN2, BRI3, TMEM41B, TOP1, SLK, PPP1R15B, EDC3, INSIG1, TNFRSF21, SKIL, TJAP1, FEM1B, RNF126, PMF1, RRAGD, BTG2, TMUB1, CLK3, SNX16, SEMA7A, ACSL4, SIRT6, CHMP2B, ALDH1A3, RBPJ, GAD1, SIK1, H1-3, TMEM238L, ODC1, CTDNEP1, TSPYL2, OTUB1, SH3RF1, CDKN1C, IL20, OXSR1, HMG20B, DUSP4, CD70, COQ10B, TMEM150B, DENND6A, RBPMS, ZMYM5, FGFBP1, FBXW7, YWHAG, SPPL3, TGIF2, GADD45B, TCEA2, STXBP2, BCL10, NPC1, CCL22, RPS28, YJU2B, TM6SF2, C11orf96, SLC20A1, CRY2, IFRD1, RAPH1, MUC1, RLIM, UBQLN1, NAB1, RNF11, GRINA, SHOC2, DUSP1, TNFRSF1A, NR1H2, PABIR1, SIAH1, JUND, SUZ12, SOCS3, PSAPL1, VASP, NDEL1, CLDN4, H1-10, RAB21, DDIT3, LDLR, NRM, BMF, PICALM, FOS, AEBP2, PRR14, MT-ND4, ERBIN, RIOK3, SAP30BP, OTUD3, H3-3B, SH2B3, SOS1, CCNI, SEC24B, CDC34, MB21D2, PPP3R1, ZBTB43, ONECUT2, ZFAND5, CYSRT1, MT-ATP8, STAU1, HECA, TMBIM1, EAF1, EFNA1, RALGDS, HPCAL1, MMP25, HEG1, GOLPH3, SYT8, WBP2, DCAF15, MZT2A, CDK2, SLC35A3, NPIPB15, GCOM1, CD81, ELF3, SDCBP2, CALCOCO1, OVOL1, BATF2, LNX2, MT-CYB, EOLA2, DAPK3, TGFB1, MOGAT3, CDKN1A, CHMP1B, FAM107B, SULT2B1, SUDS3, REC8, FSTL3, PLEK2, MDM4, PRSS22, MEX3C, CCNG2, KLF3, RBM7, SH3BP2, BNIP3, STRN3, IRF6, PTP4A1, PLEKHA4, ZBTB21, ID3, NRARP, EEIG1, SMAD2, SMIM5, TMED7, PELI2, RHOG, VAMP2, CEBPB, STYX, NOL4L, RAB6A, RAP2C, USP12, PLCXD1, SRRM1, SLFN11, ARHGAP17, EID3, SUMO4, ABI3BP, KRT16, PXDC1, TCIM, SLC3A2, KBTBD2, NR1D1, AXIN2, GCH1, CPEB4, CPEB3, RRAGC, DUSP6, YY1AP1, JMJD6, MT-ND4L, RELA, CCSER2, RCOR1, OSER1, SERTAD3, EPHA2, YPEL3, BIK, SMNDC1, SIPA1, PDE9A, PPP1R18, TICAM1, IER2, CDC25B, STX4, ZYX, ISG15, ZNF394, FEM1C, YWHAZ, MICA, MT-ATP6, PPP2CA, BAIAP2L1, PARL, HTR1D, UGCG, OPTN, RNF223, CTNND1, UBALD2, CREB5, MTMR10, RAB14, SEC24D, CDC42EP5, ARF1, ARMH1, ITPKC
Column: ppat.1008851.s008.xlsx-UP_expec_genes_overlap-Common_to_Duodenum_and_Jejunum

Genes (7): MCU, TRAFD1, ARFGAP3, HMGCR, CDA, LAMTOR3, BAZ1A
Column: ppat.1008851.s008.xlsx-UP_expec_genes_overlap-Common_to_Duodenum_and_Ileum

Genes (7): CST3, GEM, BARX2, ETS1, RAD23B, RNF186, CHMP4B
Column: ppat.1008851.s008.xlsx-UP_expec_genes_overlap-Common_to_Jejunum_and_Colon

Genes (8): TNFAIP8, SLC6A12, ZC3H12C, PHLDB2, STAT5A, IL1B, NOS2, TNFAIP2
Column: ppat.1008851.s008.xlsx-UP_expec_genes_overlap-Common_to_Ileum_and_Colon

Genes (15): ARL6IP1, IFNGR2, TBC1D15, DUSP10, DRD1, WIPF3, OAZ1, CYLD, PPP1R14D, RAD21, RAB8B, DEK, EPS8, CAMK2D, CD2AP
Column: ppat.1008851.s008.xlsx-UP_expec_genes_overlap-Common_to_Jejunim_and_Ileum

Genes (469): TRAF6, CA9, EBP, DENND3, C3, AP4M1, CSTB, INPP1, CDX2, RRBP1, PITX1, ABCC5, MED15, ZNF358, NPIPB4, CCDC88B, FAM89B, UBAP2, EPOR, DEPP1, STC2, PCSK4, TVP23C, CPNE7, TNNT1, NPIPB5, RTN4R, HNRNPD, IL36G, PNPLA2, PAWR, GTF3C5, ARHGAP27, H2BC21, ATP10B, SEMA4B, AGPAT2, FUT3, FOXA2, PORCN, MAPK6, CCDC85B, CLIP4, SYVN1, CBFB, NMB, S100A5, ARID3B, DNM1, REM2, FADS3, KLF6, GGT7, C5orf15, LRIG2, BDKRB1, STXBP1, NDRG4, LMNA, PLEKHH3, SLC17A9, ANKRD50, RBM17, NPIPB12, SQLE, MYO1B, AKAP17A, POU2F3, CLCF1, SF3B2, CYTH2, VKORC1, CCDC33, TBL1XR1, PPP1R14C, MFGE8, CERS5, GTPBP2, GADD45G, TMEM120B, COPE, ATAT1, ZNF524, C1orf159, TCF7L1, CA12, IL12RB1, BABAM1, MLPH, COL7A1, HAPLN3, TPBG, LOXL4, C1QL1, PRXL2C, VIPR1, RGL3, PAFAH1B3, ARID5A, RREB1, RPL28, CENPT, TMPRSS5, SHC2, ZDHHC1, SIRT7, PLBD2, PLEKHH2, CYP4F12, TRIM29, PGGHG, IRF9, TEX29, SLC25A29, GCGR, DDX47, TBC1D3L, MUC4, MNT, SPINT1, DLGAP4, SAXO4, NKIRAS2, ABHD17C, ISY1, STRIP2, TNFAIP6, SLC29A2, SLC1A5, ARL8A, MBD6, MYO15B, A4GALT, CDYL2, GPRC5C, PROC, RBM4, GBP1, EZH2, HLA-G, ADRA1D, GATAD2B, LENG8, IER3IP1, LPCAT4, PAN3, TNFRSF14, ATG16L2, ROBO1, STYK1, H2BC18, KISS1, MT-ND5, CHML, ADCY4, EGFL7, LMNTD2, MTMR11, SLC34A2, DVL3, FA2H, IL22RA1, RBM14-RBM4, UPP1, ZRSR2, RAP1GAP, CDX1, TNFSF14, SEMA4A, PLLP, PEDS1, TNNI2, PAK4, CGAS, CGN, NFIL3, C6orf141, GATA6, DLK2, BCOR, LPAR6, AKAP8L, KLF4, FNBP4, SERPINE2, PCSK9, ABHD11, IGFBP3, RSRC2, SERINC2, RGMB, GOLM2, MST1, SARAF, CATSPERB, NPR1, ATG9B, NHERF2, GK, SLC7A5, SIRT2, CNOT9, SCD, SIGIRR, CRACR2B, CLDN6, ACTG1, EIF4G3, NFATC4, VPS28, NPAS2, UBXN11, GRHL1, HS2ST1, ANKRD10, INAFM1, CCDC9, CABLES2, GPCPD1, MEF2C, CEACAM1, ST3GAL5, CDK2AP2, COL9A2, MAP1LC3A, RHBDF1, GFPT1, MED11, C20orf96, UNC119, TMEM234, MXD3, PPP1R12A, NLGN2, ISG20, LMBR1, TBX3, C11orf68, ANO9, MT-ND1, FHL2, SCNN1A, AP1AR, RAB24, TBX6, JUP, MAP1B, GIPR, RBP3, LPIN1, ARRDC1, PROSER2, HAUS5, CCNL1, ADAMTS15, NPIPB11, UBOX5, HNRNPA3, NUAK2, MT-CO1, RUNX3, DDAH2, VEGFA, PERM1, PCYT2, WSB1, SGSM3, SREBF1, CEP131, NAT14, TPP1, CAMK2N1, FKBP1B, OGFRL1, KRT10, BCKDK, UCKL1, TC2N, TRPT1, ATF6B, CDKN2D, GATA4, SMIM35, ACSS2, SH2D3A, POU6F1, NPIPB3, DPYSL2, CACNB1, LOC102724594, MUC20, RAD9A, CARD19, FUT1, BHLHE41, SYNGR3, SEC61A1, HIVEP1, SLC25A45, NT5C, SLC2A6, USF1, E2F3, LYPD5, TIMP2, SLC19A2, ANKHD1, ENTPD8, GNA15, PNCK, MYADM, TP53INP2, CNOT8, TMEM217, MVD, HSD17B7, ZMYM2, GNAZ, SLC6A7, ACD, METRNL, MRPL23, SGSH, CEP72, CXCR4, ERLN, DHCR7, CCDC146, CFAP91, CACNB3, TPPP3, HCFC1R1, L3MBTL3, CMTM3, ATP6V1C2, TMEM39A, NAV1, AARS1, RNF215, SMAD7, CDH24, RBM6, FBLIM1, IZUMO4, RBM5, TPM2, ZSWIM6, AMN, COX6B2, PNN, PTBP2, THBD, SHISA4, LGALS9, ROBO3, GABBR1, FSCN1, ZHX2, PARP6, URAD, NELFA, ACSL3, JAZF1, NPDC1, CNKSR1, CNN2, MICB, GCKR, FGD2, MAN1A1, OR10H1, PHKG2, BCL2L1, AMY2B, PPP1R35, DNAJC4, RTL8C, EFCAB14, CELF2, HES5, SEMA3B, TRAPPC6B, MUC17, NOXA1, FAM241A, NOTCH3, USP14, YJU2, NPC1L1, GNB2, NRSN2, FADS1, TMEM178A, LUC7L, ELAVL1, KMT5C, ATP5F1D, MX1, PABIR2, FLOT1, MEF2A, PPP1R14B, MIDN, RAB11B, LSM8, RHPN1, KCNN4, OASL, MYL6B, ELOVL1, SPTSSA, KRAS, RARRES2, CCNL2, PRMT2IP, MT3, CORO1A, YBX2, CYP1B1, IL1RN, ISYNA1, MATR3, FBXL12, IER5L, SPRED1, TERT, ANKRD9, TRIB3, SLC75A1, TMEM175, COL1A1, ZFAND2B, CRIM1, MT-ND2, FTSJ1, MUC12, ARMCX3, CRTC2, E4F1, EFEMP2, ACHE, SFN, GFPT2, ZMYM6, PLA2G3, ING1, SNCG, HCN3, STX10, ADGRF1, ARPC4, PBXIP1, ANKRD37, SMIM1, TAPBP, PCGF2, TIMM17B, RAC2, COL16A1, AHRR, CLASRP, SPRY4, EPS8L3, RBCK1, SCML1, KDM6B, SRSF11, PCGF1, SREK1IP1
Column: ppat.1008851.s008.xlsx-UP_expec_genes_overlap-Unique_to_Duodenum

Genes (46): SMIM3, LURAP1L, HIGD2A, ETV7, KHDC4, KDELR2, PDLIM1, KDELR1, TRAF3IP2, COTL1, TNFRSF11A, GPS1, WDR83OS, VDAC1, FGF19, LSMEM1, HNRNPK, DLL4, PRSS3, SLC16A1, PRKD3, MUC13, JAG1, HNRNPC, TFG, LYN, FTL, TGFBI, HSBP1L1, CPT1A, IDH3G, TMEM248, GNAS, JPT1, CPSF6, LIF, GPI, TMEM238, PRR13, ID2, PDAP1, PLOD2, NFKBIB, RNF145, TSC22D1, CEACAM5
Column: ppat.1008851.s008.xlsx-UP_expec_genes_overlap-Unique_to_Colon

Genes (172): YIPF4, CACUL1, MOB2, CAB39, ARID4B, RILPL2, VMP1, WAC, RNF111, SKAP2, RTL8A, CD83, RNF138, NR4A1, SCARB2, SIN3A, BACH1, TRAF1, LRRC32, NCOA7, ZNRD2, GRAMD1A, BCL2L12, RELB, MLXIPL, AFTPH, EHD1, AIP, KIAA1191, ARHGAP42, GAMT, TCEA1, UBALD1, RNF103-CHMP3, ATXN7, QTRT1, SPRED2, TAT, SLMAP, HSPA6, DIAPH2, ARHGEF35, KMT2A, TPGS1, POU2F1, AUH, CARS1, SENP5, BTG1, UBAC2, HLA-B, WNT7B, FAM117B, ZFP91, VAPA, CDKN2A, SHF, GTPBP1, CD40, ARIH1, B4GALT1, RPS6KA5, RUNX1, ZNF460, NUCB1, CXADR, AFF4, PPP1R2, SMN1, BSG, MED30, ZMAT3, DCP1A, NOD2, PFDN2, DEDD2, BTG3, AGFG1, PTTG1IP, SMURF2, SYCE1L, STEAP2, RARRES1, RAB5C, BAG4, NUP58, EMD, FOXN3, IMMP2L, CSF3, CDK17, SDE2, MMD, SELENOK, WDR26, TRIQK, MSX1, NR1D2, HYCC2, PER3, VEZF1, SLC25A40, FOSB, RAB1A, IER5, PRPS2, RRAS2, PAK2, RHEB, ACOX1, RPS6KB1, S100A3, MBNL2, USP10, RAB26, LAMTOR4, NECAP2, RBM15, ALKBH7, ARL8B, PEMT, YTHDF3, FRMD3, ARK2N, WASL, SCAMP1, CSRNP1, KPNA4, RAB2B, SLC25A22, NCK1, RTF1, DUSP8, NFATC2, ZNF639, TRIM54, MAPK1IP1L, THBS1, FOXJ3, PGCKA1, EIF1, DTX2, PTP4A2, TBC1D22B, AHR, UPK3A, CELF1, ATF4, HSF1, KCMF1, DDX19B, MEF2D, TAB2, LRRFIP2, PSIP1, BROX, MXI1, MRPL55, ZNF207, UBQLN2, SWAP70, MTHFD2, JCAD, HDGF, DYNLT2, GABARAPL1, ETV3, RAB7A, IKZF5, XAB2, GDF15, CTTNBP2NL
Column: ppat.1008851.s008.xlsx-UP_expec_genes_overlap-Unique_to_Jejunum

Genes (32): CPD, C12orf75, TMCC3, STOM, DUOXA2, LMAN1, SLCO1B3, IMPA1, BAD, BST2, TIFA, GALNT1, TVP23B, RCAN1, TRIM31, REG4, SDHD, SERPINA3, GSKIP, DUOX2, ZFAND6, ATP6V1G1, MAPK3, TMEM135, CCNC, BPGM, HSD17B12, CIB1, GLO1, GNG12, CD164, SELENOW
Column: ppat.1008851.s008.xlsx-UP_expec_genes_overlap-Unique_to_Ileum

Genes (1156): NLGN2, LGALS1, ZFAND6, PMAIP1, HSD17B7, TCIM, TMEM238, HSPA1B, TMEM41B, SERTAD3, RCOR1, BNIP3L, KLF5, TBX3, SREBF1, PPDPF, C12orf75, CXCL8, OPTN, PGAP1, PABIR1, RAB21, HNRNPD, WEE1, DNAJB6, CGN, MZT2A, ELOVL1, RNF223, TWSG1, CACNB1, ARID4B, RBM14-RBM4, CARD10, SGMS1, CDKN1A, SGSH, LGMN, ATP6V0B, ZYX, TAF1D, AP1AR, ANG, TRAF6, IFNGR1, MBIP, BHLHE40, CD40, OXSR1, NOCT, TNFSF9, CPEB4, COX6A1, PRDM1, FGD6, NUAK2, RIOK3, TSPAN13, NPC2, MAP1LC3A, PPP2CA, RAB8B, TFF3, SLCO2A1, KLHL5, RMC1, OAZ1, ZNF207, CAPN8, SRSF2, CAB39, HSBP1L1, ADPRM, NTHL1, PPP2R5E, SETD5, REG4, WASL, MCU, ATXN7, ZFAND5, ATP1B1, FGD2, GCOM1, SNTB1, ACSL4, CYSRT1, RGMB, TBC1D10A, SLC25A29, GATAD2B, BCL10, MTMR2, FBXL2, ZFP36L1, OASL, E2F3, MNT, NFKBID, PFN1, SRGAP1, LCOR, FHIP2A, SGSM3, RBM15, FAU, PITX1, MAPRE3, CEACAM1, RORA, TRIM25, FTSJ1, WDR26, GPCPD1, FRMD3, HSD17B12, SLMAP, C3orf52, AFTPH, CARS1, SLC2A6, DUSP6, LRRC42, LRRFIP2, TMEM238L, CARD19, ARHGAP42, GABBR1, SPAG9, MUC3A, PFDN2, SPRED2, ERRFI1, SRRM1, BTG2, PRRC1, TIMM23B, CAMSAP2, PPP1R15B, FADS1, XRCC3, TERT, TTC39B, CCDC85A, CFL1, KRT6B, SERTAD2, MB21D2, LMNTD2, PARL, PRXL2C, MAP3K8, DGKE, ARID3B, EEIG1, SPG21, CDK17, DPM3, PSIP1, REL, SOCS3, ARL6IP1, TNFAIP3, CXCL3, TNNT1, SLC17A9, PNPLA3, CHMP4B, PRRG1, FNDC3B, MTPN, PLAU, SRSF3, AKAP8L, MT-CYB, SPICE1, TGFA, AK6, PIM1, RAB5A, CYRIB, CLN3, ZNF394, TCEA1, CCL20, UCKL1, ODC1, H2BC18, CNOT9, HSPG2, RHOV, RNF111, BBLN, RAP1A, FAM91A1, CARHSP1, STK38L, RAP1GAP, TMC5, CREBRF, SRRM2, NAB1, ARIH1, RBM6, GAN, VASP, TRIP10, YIPF4, GSTP1, DDX47, B3GAT2, R3HDM4, CELF1, KDM7A, LPIN1, IFT57, NHERF2, RELA, SNRNP48, SMOX, LDAF1, CBLC, LITAF, AKAP17A, POC1B, LAMTOR5, YWHAZ, CLIC4, DDAH2, LDLR, FA2H, AHDC1, TJAP1, NR4A1, SLC36A4, BTG3, ZC3H12A, FSTL1, RSF1, DUSP4, EZH2, IRF6, NFATC2, PMP22, CCDC146, HMGB2, CBX4, BRI3, SPIN4, LPP, NPIPB5, PAWR, HSPA6, KMT5C, LIF, DPYD, PDLIM4, ZBTB43, YY1AP1, ZNF292, WTAP, SQLE, JPT1, GGT7, TNS4, C2CD4A, CDK2, EIF4A2, SCOC, NR1D1, OGA, FXYD3, KIAA1217, OTUD3, CHIC2, BNIP5, TMF1, RALGDS, KIFC2, VIPR1, MT-CO2, CEP72, MICA, PTBP2, ABCC5, MARCHF5, RHPN2, NTN5, TNFRSF11A, SEPTIN10, BIK, TPD52, CPAMD8, SINHCAF, CXADR, RAB9A, ERG28, IDI1, SDE2, NRBP2, RAP1B, PAN3, CEBPB, GTPBP1, TRIM15, CDKN1C, NOS2, PCBP2, SH3BP2, ANO9, SLFN11, RRAGC, PTBP3, ARHGAP17, AEBP2, AHRR, EDN2, WASHC4, RNF11, HCN3, RRAS2, MYZAP, PPP1R2, RAB2B, JUNB, SLCO1B3, CALCOCO2, PGCKA1, LAMTOR3, TRIM16, UBALD2, TBC1D22B, MRPL14, HNRNPDL, H1-10, RAB32, ONECUT2, RNF128, GSKIP, SLC25A22, SUMO4, GTF2A2, CD164, ZNF841, VEZT, YWHAG, LYPD5, PER3, TAX1BP1, MAFF, MNMIP1, SLC6A18, TBL1XR1, C6orf141, GNA15, GNAI3, OVOL1, MUC17, BSG, SEC24A, EPS8L1, LENG8, TSC22D1, MXD1, SELENOK, NR1D2, MAP1LC3B, MED28, HIVEP1, STRIP2, FTL, CTSD, VMP1, TNFAIP6, ARAP2, UBOX5, NCEH1, CORO1A, PPP1R15A, SLC37A1, UBXN1, GUCA2A, HNRNPK, IER3, UBE3A, CLK3, ADNP2, DUSP1, CAPN12, OXR1, CXCL2, GOLGA5, SPOPL, PHPT1, INPP1, HES4, PRKAA1, RGL3, BACH1, EIF1, OSER1, CDC25B, DIAPH2, ARL5B, VEZF1, UBQLN1, ARL8B, AP2S1, CCL2, ZFC3H1, MAPK9, PRPS2, C5orf15, SNF8, CELF2, AURKC, TAB2, IFRD1, SMG7, NFIL3, HIGD2A, SARNP, SLAIN2, EIF5A, ARFIP1, RALY, CCNC, GLIPR1, YOD1, GRHL1, MST1, YPEL3, FEM1B, OSBPL10, CDYL2, SLC2A1, EIF4A1, WNT7B, DRC10, FGFBP1, NFKBIA, TSPYL2, UNC119, RNF126, CAMK2D, ABCA5, MAST4, LIPG, LRRFIP1, CLDN1, NDEL1, SLC25A25, RAPH1, B3GNT5, MAFG, CTNND1, HNRNPR, CLDN4, COTL1, SS18, UBA6, AZIN1, GLCE, INSIG1, IRF7, CYSTM1, KPNA5, OMG, CITED4, TNFRSF21, ZBTB1, UBXN11, SLK, RHAG, S100A14, PELI1, ZHX2, KPNA4, SNRK, NPC1, NUP58, DUOX2, HES5, MOGAT3, TOX3, MAPK6, ERH, PLLP, NFKBIZ, CCNL2, GPS1, PLK3, EMD, RAP2C, TFAP2A, FOS, RIMKLB, ST13, HBEGF, GPX4, SUZ12, CHMP1B, CHAC1, RAB7A, TNF, PNN, TOP1, ETS1, SMIM22, MAX, ADAMTS15, SP100, CRABP2, CAMLG, PRRX2, VCL, SUPT20H, GCSAM, KCMF1, RAB11A, RBM7, FOXJ3, COX6B2, BBC3, DUSP5, RPL19, GNG12, PATL1, BCL3, UBAP2L, ARHGAP21, FOSB, RPL18, PTGS2, SIK1, MYO15B, KDM6B, FNBP4, SLC30A7, ARID4A, RPS6KB1, TRAFD1, BAD, NCOA7, SWAP70, SMAD2, ATP10B, ALS2CL, SLC44A4, PDE9A, RPS15, BCL6, PNRC1, PLEKHH2, YPEL5, NECTIN4, CST3, SIRT6, MBD5, VEGFA, CDK2AP2, HTR1D, LNX2, SERPINE2, NHLRC2, UBC, STARD4, CSF2, PCGF1, PLEKHA4, SDC4, STRN3, CCSER2, GNAI1, ESCO1, HMGCS1, NEURL3, CYP2B6, ECT2, GK, RBM27, STX4, NICOL1, DRAP1, SLC6A19, ROBO1, ROCK2, RRAD, TRAPPC6B, MVD, VAPA, ATG14, LRIG2, KIF2A, NFE2L2, RBCK1, AMY2B, ZBTB21, GBP1, HECA, MYADM, YARS1, NCK1, TGFBI, PDE4D, INO80C, G0S2, TPRA1, RBM5, SMURF2, SEC24D, KMT2A, CPEB3, NUB1, MT-CO3, TIPARP, NUDT4, ZSWIM6, IFNGR2, LYPLA1, SGMS2, CPEB2, IZUMO4, FAM219A, UBE2D1, H3-3B, PARP8, COL9A2, DHRS9, CEACAM5, ANKRD50, CALCOCO1, PLA2G3, ABCG2, C6orf136, C17orf67, POU2F3, PPP4R2, CHMP2B, OTUB1, MZT2B, MTHFD2, USP10, FAM241A, TMEM120B, NRAS, MAPK3, MUC13, SNX16, MEF2A, SECISBP2L, FSTL3, CYP4F12, LSMEM1, GPBP1, LHFPL2, CPD, TVP23C, SUDS3, IRF1, NDUFB10, SUCO, VDAC1, DTX2, HNRNPC, TSC22D2, GNAS, DSTN, KCNK1, KLF3, CLDN15, WIPF3, HLA-B, EPS8, COPE, SLC35A3, STYK1, IER3IP1, ERLN, CDC42EP2, POLR1H, COL16A1, ATP6AP2, PAK2, WSB1, DDIT4, RHEB, RAC1, ENO2, CCDC174, YBX2, PRSS3, BCOR, AHCTF1, VPS28, H2BC21, KDSR, GDA, SEC24B, LRP6, SEMA7A, GRHL3, PPP1R18, USP32, MSMO1, GABARAPL1, BCO1, ISG15, NLRC5, MBD6, AGFG1, EPHA2, LMAN1, CCNG2, CREB5, WAC, SLC3A2, TNFRSF10A, RNF186, ID2, TCERG1, FOXA3, LTB, CLIP4, PRELID2, ARK2N, LSAMP, CLDN12, PLAUR, GLUL, ABHD3, GRB7, BNIP1, PIM3, IGSF6, PRR13, PML, PSAPL1, CPNE7, N4BP2L1, ATAD2B, SLC5A3, PHF3, TSC22D3, RAD21, UGT1A7, CYP2C9, GEM, GDF15, STRN, HILPDA, ICAM1, ARMCX3, BNIP3, PLCXD1, RBP3, RAB6A, ATG16L2, GUK1, HSPA1A, PRKAR1A, IL32, IRAK2, MBNL2, KLF4, AHR, ARL8A, UBE2B, ANGPTL8, CDC42EP5, TANC1, MUC4, H1-0, CX3CL1, MRPS6, PLEK2, FER1L6, MTMR10, KRT16, CACUL1, DCAF15, SCARB2, SLC16A1, TRMT11, PCNP, STAU2, SECTM1, ITGAV, RAI14, GTPBP2, SPOCD1, TMCC3, PIAS1, FOXO1, EREG, METTL26, DPCD, EHF, H2BC9, KLC1, ZFP91, NDUFS6, TMEM39A, PPM1B, MTMR11, FOXN2, RSRC2, RYBP, SLC7A5, SAP30BP, CRYBG2, DENND3, TBC1D15, DUSP10, RPL36, GNA13, ANP32E, CNN3, GCC2, NEDD4L, MED30, FOXO3, SOS1, RPP25, PERP, RAB12, CD55, LOXL4, EFNA1, TPM2, MYCL, GPBP1L1, USP14, STX11, SUCLG2, SDCBP, CKB, ZMYM2, BRAF, RANBP9, ARTN, NPEPPS, MOB1A, CYP1A1, PPP3R1, PDLIM1, PLEKHG3, THAP1, MATR3, CMPK1, EOLA2, HIF1A, MYO1B, AKAP12, PPARG, ALDH1A3, PHF1, MYO6, RPS6KA5, ZNF217, NINJ1, DCTN6, SCAND1, UBE2D3, RBM22, CENPT, ARL4C, JMJD6, MMP1, LMO7, NIPSNAP2, SLC20A1, F3, RIPOR3, LSM12, SRSF5, UBL3, CDV3, PCBP1, MSANTD3, ITGB8, RNF114, CSF1, PER1, TFG, CLK1, RIPK2, SMIM35, FAM107B, ALDOA, IMPA1, WDFY1, STOM, HNRNPL, STAU1, SHISA4, RREB1, GOLGA7B, MICB, SDHD, MARCHF7, CIB1, ZRSR2, ELOVL5, CDC50A, ZNF460, CLDND1, LOC102724594, TMEM234, BCKDHB, FLNA, QPCT, PROSER2, ATF2, HYCC2, YTHDF3, PRDX3, RABAC1, TVP23B, SERF2, PXDC1, DCUN1D3, PRRC2C, H2AC6, CDA, CLIC1, CTSS, MUC1, NFKBIE, MED14, RAB14, RNASE1, DEK, TAF9B, TSTD1, H1-2, BDKRB1, IL20, ITCH, WAPL, RHCG, ACSL3, IL1B, SELENOW, ZBTB25, MDM4, CDH24, GIPR, BIRC3, TNIP1, SMCHD1, KIAA1191, BAG4, HNRNPA3, UGCG, EPS8L3, PTP4A2, NUTF2, CDC37L1, CXCR4, NDUFA13, FCHSD2, ACBD3, KRAS, FAM199X, NAPG, JCAD, RNF138, GCKR, MMD, NAMPT, SMNDC1, DAPK3, LURAP1L, LIMS1, RPL13, KCTD9, RAB1A, EAF1, POLR2J, COL7A1, GAD1, PDK4, EDC3, PRKCG, ATXN2, ALCAM, CCDC9, PBX4, CYP1B1, HIPK1, DNAJB1, GABARAPL2, RNF39, CD99, DENND6A, MT-ND4, CLASRP, DDIT3, NAA25, MAML2, SULT2B1, BST2, FBXO32, ID3, USP12, ZNF267, EPOR, RP2, AK3, PPP1CB, MUC12, BAIAP2L2, EXT1, PRSS22, TC2N, S100A6, LMBR1, CRLF3, GRPEL2, IGFBP3, RLIM, UBALD1, ATG9B, ST3GAL4, MRGBP, TSPAN15, GOLPH3, PPP3CC, CXCL1, PHLDA2, FBXL12, ZMAT3, UBAP2, ELF3, PDLIM5, RAC2, NKTR, RPS6KA3, DNM1, ISG20, ADAM9, ADCY4, DDX39B, PPP1R12A, DNAJB9, TIMP1, FDFT1, HIPK3, USP38, ANKHD1, CDC42SE1, WDR83OS, ARFGAP3, PITPNB, ZFP36, TUFT1, SNCG, IL1A, ARRDC3, FEM1C, CD70, DLK2, IKZF2, ANKRD37, SLC6A7, ZFAND3, AFF4, TMEM135, HMGCR, SH3RF1, FXYD5, POU2F1, ZNF143, MSX1, TRIB3, ZMYM6, ADM, FHL2, FOSL1, SOD2, FADS3, GCH1, ACTG1, ERBIN, PTPN12, RBPMS, SHOC2, CCNL1, PCK1, JUN, SKIL, UBE2H, NFKB1, C9orf72, ADGRF1, RAD23B, RNF224, NEDD4, MEF2C, IBTK, JAG1, ZMYM5, SLC19A2, FBXW7, PTP4A1, YIPF6, CTTNBP2NL, BTN2A2, ARL6IP5, IL6ST, MYL6B, AOAH, TMEM256, AREG, ITSN2, NCCRP1, CSNK2B, PPP1R14D, ARHGAP27, TMED7, MPZL3, RPL28, TMPRSS2, SCAMP1, RFFL, SH2B3, PARD6B, PICALM, ATF3, ATP6V1G1, RALA, CEBPD, TM9SF3, LYN, KRTAP5-1, PMF1, MX1, MSH5, COQ10B, HS3ST1, MIDEAS, LMOD1, STYX, HSPA13, SCML1, DPM2, SEMA4B, KHDC4, TRIQK, ATXN2L, CD2AP, CLIC3, KRT17, TTLL3, CDK7
Column: ppat.1008851.s008.xlsx-Up_ehec_sig_0_05-GeneSymbol

Genes (26): HSPA1B, AREG, PIM1, JUNB, EREG, RAB5A, RAB9A, MYZAP, HMGB2, TIPARP, PNRC1, WEE1, C17orf67, MAP1LC3B, BBC3, ATF3, MAFF, BRI3, MAX, SERTAD2, SDCBP, YOD1, DUSP10, DUSP5, CCL20, CYP1A1
Column: ppat.1008851.s008.xlsx-UP_ehec_genes_overlap-Common_to_all

Genes (56): ERRFI1, PIM3, HNRNPDL, HILPDA, IRAK2, ARL5B, DRC10, VEGFA, SEMA7A, PRDM1, BNIP5, RRAD, RAC1, SNRNP48, DDIT4, ARL4C, PLAU, TUFT1, EDN2, IER3, PLAUR, ZFP36, PELI1, PDLIM4, UBALD2, HSPA1A, RPP25, TRIP10, NEDD4L, MXD1, CLK1, RNF186, RNF39, CBLC, ZYX, JUN, DGKE, PMP22, PCBP2, ATXN2, CBX4, MSANTD3, ADM, PATL1, ISG20, ZFP36L1, PML, PPP1R15A, BCL6, PER1, TNFSF9, SEC24B, BCL3, BAIAP2L2, HES4, NECTIN4
Column: ppat.1008851.s008.xlsx-UP_ehec_genes_overlap-Common_to_Duodenum_Jejunum_and_Colon

Genes (26): ELOVL5, TSC22D3, STARD4, ARFGAP3, CCNG2, INO80C, SEC24D, UBE2B, HBEGF, GSKIP, FBXO32, IDI1, HMGCS1, SLC35A3, MB21D2, RAP2C, IL32, SEC24A, DDIT3, PCK1, PTP4A1, TPD52, PTBP3, MSMO1, NUB1, CLDN12
Column: ppat.1008851.s008.xlsx-UP_ehec_genes_overlap-Common_to_Jejunum_Ileum_and_Colon

Genes (11): CXCL1, NFKBIA, RHOV, OAZ1, CDC42EP5, HS3ST1, PPDPF, CHAC1, CXCL8, CCL2, SCAND1
Column: ppat.1008851.s008.xlsx-UP_ehec_genes_overlap-Common_to_Duodenum_and_Jejunum_and_Ileum

Genes (9): GRB7, IRF7, MUC1, POLR1H, NEURL3, ISG15, ARTN, ZFC3H1, TNF
Column: ppat.1008851.s008.xlsx-UP_ehec_genes_overlap-Common_to_Duodenum_and_Colon

Genes (231): KLC1, TSC22D2, GATAD2B, C3orf52, FBXW7, RIPOR3, CEP72, AP1AR, CCSER2, CLDND1, EEIG1, ZNF267, ZMYM5, USP12, OSER1, H1-10, GCH1, ERBIN, AEBP2, H1-0, FEM1C, CXADR, MAFG, PAWR, DCUN1D3, CELF2, HTR1D, ZBTB21, HIF1A, ADGRF1, IFRD1, ARL8A, REL, GNAI1, TC2N, KCMF1, TRAPPC6B, ARHGAP17, PPP1R12A, EFNA1, PMF1, FAM241A, RREB1, DUSP4, EPS8, VIPR1, RAP1B, NUDT4, CDC25B, SOS1, RAPH1, NDEL1, SIK1, NHLRC2, CDKN1A, EXT1, SLC2A1, GAN, PRSS22, PAN3, SKIL, GCOM1, AHDC1, FOXO1, NCK1, TSPYL2, LRIG2, NCCRP1, VASP, PDLIM5, OVOL1, E2F3, UCKL1, RAC2, CHMP1B, MUC17, ANKHD1, ALCAM, MMP1, SLC3A2, RIOK3, SLK, BNIP3L, SPRED2, IRF6, ROBO1, SCML1, KLF5, ACBD3, CNOT9, SIRT6, FOS, SLC7A5, ZBTB25, ZNF207, MYADM, GDF15, ITGAV, BHLHE40, FOSL1, OGA, ACSL4, WASHC4, CRYBG2, EDC3, DIAPH2, TMPRSS2, CLIP4, FEM1B, MEF2A, SERTAD3, CALCOCO2, OXSR1, DAPK3, NFIL3, GNA13, CPEB2, TNS4, ALDH1A3, OTUD3, BIK, PDE9A, CPEB4, SUMO4, PPP1R15B, INSIG1, RCOR1, JMJD6, RIPK2, FAM91A1, COL16A1, OSBPL10, ATP10B, OPTN, FOXA3, PLEKHA4, ZNF460, BTG2, KIAA1217, PICALM, CCNL1, EOLA2, RYBP, IGSF6, SMCHD1, NAMPT, NR4A1, NLRC5, SAP30BP, HSPA13, UBA6, RAI14, PTPN12, SPOCD1, PARD6B, YY1AP1, LNX2, MAPK6, HYCC2, VMP1, KRT17, SRRM1, SQLE, ZBTB43, BCL10, SHOC2, FHL2, KRAS, LDLR, SLC20A1, GBP1, DUSP1, ABCA5, TJAP1, ARID4B, PRRC2C, AHRR, ID3, VEZT, MICA, CD70, RLIM, MDM4, SLC25A25, FGFBP1, DLK2, MNT, LHFPL2, ABCG2, H2BC9, AFF4, DUSP6, RBM7, ANKRD50, CREB5, AGFG1, NPC1, GPBP1, CTTNBP2NL, ZNF217, RBPMS, UGCG, GTPBP1, GAD1, CYP1B1, SLMAP, HNRNPD, AOAH, CDYL2, TMC5, CYSRT1, TPRA1, SP100, CLK3, MAPRE3, FNDC3B, NFE2L2, TVP23C, C6orf141, SH3BP2, GEM, CTNND1, CHMP2B, RFFL, SH3RF1, TOP1, LMO7, STX4, RELA, ARMCX3, FOXO3
Column: ppat.1008851.s008.xlsx-UP_ehec_genes_overlap-Common_to_Duodenum_and_Jejunum

Genes (22): NFKBIE, PHLDA2, PFDN2, LYN, RALY, LDAF1, RAD23B, ICAM1, TFG, CHMP4B, MRPS6, ETS1, SDC4, SECTM1, VDAC1, PLK3, NINJ1, RANBP9, ATP1B1, CLIC1, NOCT, CDV3
Column: ppat.1008851.s008.xlsx-UP_ehec_genes_overlap-Common_to_Jejunum_and_Colon

Genes (19): CNN3, LURAP1L, COPE, GSTP1, NICOL1, CXCL3, CTSD, GUCA2A, REG4, CX3CL1, CXCL2, CDA, ALDOA, CST3, PPP1R14D, C2CD4A, GABARAPL2, TFF3, RPL18
Column: ppat.1008851.s008.xlsx-UP_ehec_genes_overlap-Common_to_Ileum_and_Colon

Genes (22): WASL, CD2AP, MTPN, TCIM, DEK, CDC50A, MBNL2, ARL6IP1, RAD21, SELENOK, TVP23B, RNF138, TBC1D15, PRRC1, CCNC, CAMK2D, GNG12, CMPK1, MRPL14, NIPSNAP2, PRKAR1A, MCU
Column: ppat.1008851.s008.xlsx-UP_ehec_genes_overlap-Common_to_Jejunim_and_Ileum

Genes (279): BCO1, LSMEM1, RBP3, PHF1, PIAS1, PDE4D, VCL, MT-ND4, GTPBP2, ZMYM6, SLC19A2, GCC2, CLN3, NKTR, MT-CYB, TNNT1, DNM1, CDKN1C, LMOD1, CPNE7, INPP1, SULT2B1, GIPR, UGT1A7, ARID3B, DNAJB6, SUPT20H, ABCC5, FBXL12, ATAD2B, GPCPD1, PTBP2, HES5, KPNA5, FER1L6, ODC1, CALCOCO1, USP32, EPS8L3, PNPLA3, RBM14-RBM4, CENPT, LOC102724594, SHISA4, MNMIP1, CLDN4, CGN, NR1D1, B3GNT5, UBC, FSTL3, CCDC146, TAF1D, CYP2C9, HMGCR, AKAP12, RNF223, TANC1, ELF3, LMNTD2, ATG9B, MSH5, CKB, RAB32, CORO1A, IBTK, FSTL1, IL20, TRIM25, ADCY4, NPEPPS, SLC37A1, HSPG2, SEMA4B, ZSWIM6, SETD5, BTN2A2, H2BC18, ANO9, MEF2C, DHRS9, COL9A2, SLC17A9, ACTG1, SLC36A4, CAPN12, GNA15, TAF9B, TRAFD1, LSAMP, EIF4A1, DUOX2, RHAG, DENND3, LENG8, STYK1, PCGF1, UBAP2L, YBX2, HNRNPA3, NPIPB5, CCDC9, ZNF841, TERT, EZH2, HCN3, ERLN, TBC1D10A, GGT7, MYL6B, NDUFA13, SLC44A4, PPARG, ADAMTS15, AKAP8L, ZNF394, ANKRD37, ELOVL1, MYO1B, DDX39B, MT-CO3, CYP2B6, SRGAP1, ALS2CL, CDK2AP2, MT-CO2, SLC25A29, MOGAT3, TMEM135, CXCR4, ZBTB1, STRIP2, IZUMO4, CLASRP, MST1, PCBP1, ENO2, LOXL4, KRTAP5-1, MVD, CCNL2, XRCC3, SLC2A6, IGFBP3, MX1, COX6B2, ATG16L2, PRKCG, RAP1GAP, NLGN2, TRIB3, GDA, MTMR11, FADS1, DPCD, PARP8, FAM219A, CDH24, TCERG1, GOLGA7B, ARHGAP21, ATXN2L, AKAP17A, H2BC21, IKZF2, HNRNPL, RBM5, FOSB, ATF2, TTLL3, TPM2, FOXN2, PNN, TMEM234, AURKC, SLFN11, BDKRB1, GCSAM, EPOR, POU2F3, KDM7A, FGD2, PLEKHH2, TMEM120B, MBD6, LPIN1, MIDEAS, PSAPL1, CYP4F12, RGL3, ZNF292, NRBP2, DDX47, ANGPTL8, WTAP, UBXN11, SERPINE2, RALGDS, SLC6A19, SGSH, GTF2A2, LYPD5, SRRM2, UBOX5, DDAH2, FADS3, RHCG, TBX3, KIFC2, SMIM35, EPS8L1, RBCK1, FLNA, PITX1, RBM6, MUC3A, SLCO2A1, SLC6A7, CEACAM1, OMG, PPP1R18, PRXL2C, PROSER2, NAA25, ZMYM2, FA2H, PBX4, FTSJ1, MUC4, MYCL, RNF224, SGSM3, CPAMD8, WSB1, PLCXD1, HSD17B7, OASL, NFKBID, NUAK2, EPHA2, FNBP4, KMT5C, C9orf72, BCKDHB, KLF4, GCKR, CARD10, MYO15B, ACSL3, GABBR1, TRAF6, ARHGAP27, NFKBIZ, GK, SARNP, GRHL1, PLEKHG3, PLA2G3, NTN5, BNIP3, SNCG, BCOR, UBAP2, ONECUT2, MAP1LC3A, FDFT1, SREBF1, RSRC2, CACNB1, CAPN8, KDM6B, SRSF3, ABHD3, FBXL2, MATR3, AMY2B, ADPRM, COL7A1, CDC42SE1
Column: ppat.1008851.s008.xlsx-UP_ehec_genes_overlap-Unique_to_Duodenum

Genes (75): MZT2A, JPT1, CSF1, DPM2, ZC3H12A, HNRNPR, JAG1, LIF, NHERF2, WDR83OS, ARRDC3, COTL1, C6orf136, MZT2B, RNASE1, PFN1, HLA-B, ERH, NDUFB10, RPS15, HSBP1L1, POLR2J, METTL26, TIMP1, SRSF5, MUC13, ATP6V0B, NOS2, MAP3K8, CEACAM5, IRF1, OTUB1, RPL28, RPL36, EIF5A, SPIN4, PRSS3, G0S2, NPC2, CSNK2B, CEBPD, CD99, PRR13, HNRNPC, RPL13, ID2, LGMN, NDUFS6, CSF2, HNRNPK, NTHL1, TSC22D1, AP2S1, RPL19, UBXN1, FXYD5, NUTF2, UNC119, GPS1, HIGD2A, ST3GAL4, SOD2, FAU, SRSF2, GNAS, PDLIM1, MUC12, IL1B, TGFBI, CYSTM1, FTL, CFL1, TMEM238, SNF8, KHDC4
Column: ppat.1008851.s008.xlsx-UP_ehec_genes_overlap-Unique_to_Colon

Genes (311): PRKAA1, KDSR, OXR1, MTMR2, MBD5, SNX16, RIMKLB, ESCO1, TMED7, PGAP1, SS18, YARS1, TRIM16, RRAGC, UBE3A, ARHGAP42, KMT2A, RSF1, ECT2, TFAP2A, CAB39, BACH1, TRIM15, STX11, ZFAND5, MTHFD2, PITPNB, TSPAN15, CYRIB, CD55, ARIH1, IFT57, TBC1D22B, NAPG, SH2B3, KCNK1, PCNP, TIMM23B, PSIP1, MAST4, RP2, PPM1B, KIF2A, MRGBP, CTSS, RAB6A, MED28, CPEB3, TBL1XR1, MSX1, EIF1, FHIP2A, CAMSAP2, TCEA1, SNRK, RAB8B, BRAF, VEZF1, UBE2D3, MAML2, HSPA6, KLF3, SCAMP1, STAU2, AHR, ARAP2, ST13, MED30, PER3, SMURF2, GOLPH3, RAB2B, R3HDM4, PPP2R5E, IL6ST, SLAIN2, PARL, LRRFIP1, LTB, SDE2, GPBP1L1, CRLF3, GRPEL2, ANP32E, RNF11, DTX2, LRRC42, FOXJ3, TMEM41B, FCHSD2, DCAF15, SINHCAF, GOLGA5, NRAS, PTGS2, PRRX2, LIPG, ITGB8, SUCO, ZNF143, STRN, CARD19, IFNGR1, GLCE, ATXN7, WDR26, SGMS1, UBL3, CREBRF, RAB14, CDK17, RALA, WAC, RBM15, RPS6KA3, COQ10B, ZMAT3, RBM22, CCDC174, AK3, LRRFIP2, LIMS1, UBE2H, WNT7B, TMF1, DSTN, RNF128, POC1B, RAB7A, NFKB1, RGMB, KPNA4, PABIR1, H3-3B, EAF1, F3, RPS6KA5, SCARB2, DCTN6, SLC6A18, SPICE1, CHIC2, N4BP2L1, TMEM238L, RRAS2, PLEK2, TAX1BP1, RNF114, DENND6A, PPP4R2, LCOR, TWSG1, NR1D2, SMOX, ZFAND3, MTMR10, GLUL, ADNP2, KRT16, UBE2D1, ITCH, SGMS2, PGCKA1, CARS1, NCOA7, B3GAT2, LSM12, PAK2, STYX, YPEL5, SUDS3, TM9SF3, ROCK2, CELF1, WDFY1, SUZ12, VAPA, QPCT, AFTPH, BNIP1, SLC5A3, NUP58, CLIC4, FRMD3, STAU1, PHF3, SLC30A7, PTP4A2, ARK2N, CDC42EP2, HIPK1, RNF126, RAB12, NAB1, WIPF3, STK38L, YIPF6, PLLP, DPYD, ZHX2, RHEB, MED14, SNTB1, TTC39B, ARID4A, NFATC2, RNF111, CDC37L1, YIPF4, POU2F1, LITAF, TRIQK, PPP3CC, LMBR1, SMNDC1, PRELID2, SPOPL, CD40, CRABP2, AZIN1, AHCTF1, FAM107B, RAB21, KCTD9, USP10, STOM, SPG21, ARL8B, MAPK9, PPP2CA, SLC25A22, PRPS2, RORA, LPP, SOCS3, ATG14, FAM199X, TGFA, USP38, HIVEP1, PPP1R2, CACUL1, MYO6, DRAP1, STRN3, ZRSR2, C5orf15, PRRG1, YWHAZ, NCEH1, CCDC85A, GABARAPL1, KIAA1191, BBLN, SLC16A1, MMD, WAPL, GRHL3, CEBPB, ZFP91, TNFRSF11A, RAB1A, CLDN1, TNFRSF21, FGD6, IFNGR2, ADAM9, GLIPR1, ARFIP1, YWHAG, RPS6KB1, DNAJB9, TOX3, ITSN2, CDK2, NEDD4, DNAJB1, SMG7, TNFAIP6, EHF, SMAD2, PPP3R1, TAB2, USP14, LRP6, YTHDF3, RMC1, GNAI3, PXDC1, TRMT11, KRT6B, SPAG9, SWAP70, EMD, RBM27, TNFRSF10A, UBALD1, RAB11A, TMEM39A, UBQLN1, KLHL5, MOB1A, BTG3, RHPN2, HIPK3, JCAD, HECA, TNIP1, SECISBP2L, MPZL3, BAG4
Column: ppat.1008851.s008.xlsx-UP_ehec_genes_overlap-Unique_to_Jejunum

Genes (60): HSD17B12, TMCC3, SCOC, C12orf75, ATP6V1G1, FXYD3, SELENOW, VPS28, LMAN1, H2AC6, MICB, ARL6IP5, SERF2, BST2, MAPK3, ERG28, CIB1, GPX4, RAP1A, PERP, CARHSP1, SDHD, MBIP, THAP1, TMEM256, PHPT1, LAMTOR3, SUCLG2, S100A14, S100A6, CPD, TSTD1, H1-2, ANG, RABAC1, IMPA1, BSG, LAMTOR5, CAMLG, AK6, SMIM22, SLCO1B3, ATP6AP2, DPM3, PPP1CB, CD164, IER3IP1, BAD, CLDN15, PRDX3, PDK4, LYPLA1, TSPAN13, ZFAND6, PMAIP1, YPEL3, GUK1, CDK7, EIF4A2, COX6A1
Column: ppat.1008851.s008.xlsx-UP_ehec_genes_overlap-Unique_to_Ileum

Paper: PMC7553275 (part 2 of 8)
